Source: Rummagene, which extracts columns of genes from supplementary tables. Genes are given as human symbols even where the study used another organism, and not in the table's order.

Genes (1209): DIRAS3, RPS15, MVP, TIMP2, GUK1, C11orf58, MAP2, DDX39B, YWHAG, SCFD1, MRPL33, RBM5, M6PR, RPL28, USP10, HMGN3, HMGB1, TOMM20, SRSF3, NFE2L1, DNAJB11, KTN1, RAB1A, RBM39, SAR1A, VAPA, MYO1B, WDR1, PTPRZ1, C12orf75, GJA1, SKIC3, TAGLN, NOLC1, TALDO1, PRDX4, SARAF, MT-CO2, IDS, SH3D19, PPP1CC, PSMD6, RTN1, ATP5IF1, SSR3, AHSA1, ATP5PO, PHB1, ACAT1, HSPA9, OPA1, TKT, UBQLN1, SEC61B, TMCO1, PSMB3, CHCHD3, DNMT1, SOX2, PSMA1, TXNL4A, METAP2, CALM3, GPM6B, NME1, HDAC2, COX6C, RBBP7, RPL32, LAMC1, NDUFB5, TMEM230, ELAC2, ATF4, COX5B, MATR3, GTF2A2, SUMO2, CSRP1, ASS1, MMP2, TNPO1, CAP1, ACTR3, OAZ1, PSMA3, EIF3I, CRYAB, MDK, PDHA1, YBX1, SMC5, MMADHC, CALU, CSDE1, ERGIC3, H2AZ1, RBIS, HERPUD1, MT-CYB, ITGB5, PAM, SINHCAF, CACYBP, KDELR2, PDIA3, RBM8A, HK1, RPS17, RPN2, NARS1, NAA50, EIF2A, SURF4, EIF2S2, EIF3J, IST1, RTN4, ATP6V0E1, PICALM, S100A16, ATP5MF, CAPZB, MARCKSL1, CCT7, CD164, RPL35A, MTCH1, TRMT112, PDIA6, SEC61A1, SRRM2, MACF1, RPS26, SET, HADHB, EIF3M, GHITM, GFAP, ARPC4, SPTBN1, MYL6, XPNPEP1, TOMM5, HNRNPUL1, EPS8, AKAP12, THOC7, EDF1, PTTG1, CNBP, SNRPD3, DUSP6, SQLE, MAGED2, HMGA1, RPS27, DDX5, TNC, SRSF7, ECPAS, KRTCAP2, TXNDC5, CLU, CCDC47, KRR1, DDX17, CAPZA2, NACA, ATP5F1E, ATP6V1D, PRDX5, CNOT1, PRC1, RPS3, CHD4, PSMD2, HDLBP, PPP6R3, PRDX1, HM13, GAPDH, PSME2, PRMT5, CTNNB1, ATP5PB, UBB, PPP2CA, TRA2B, NIBAN2, UBL5, CDKN1A, ADH5, TUBB, COL11A1, B2M, DCTN2, FKBP1A, RNF10, ILF2, FSTL1, SLAIN1, PGD, LAPTM4B, RPL11, COX5A, EXTL3, CPNE1, LARP1, PEA15, GNL3, NDUFB4, RCN1, FKBP10, ZFAND6, LGALS3BP, STK17A, CTNNAL1, RPL38, EWSR1, H2AC8, RPS8, PSME3IP1, CLTA, RAB2A, SPATS2L, DHCR24, EIF4G2, RPS28, UQCRB, TPM1, SNRPN, RPS2, RPL19, SEPTIN11, EEF2, STAT3, LMAN1, TSPAN3, CCNI, PAICS, GLIPR1, MLEC, RPS4Y1, LMNA, ANAPC5, NES, SRSF9, GNB1, SLC3A2, ARHGEF12, MRPS30, JPT1, H3C7, RPL41, GCSH, GNG5, NOP10, UQCRH, YBX3, GTF3A, UQCRQ, RNF181, NONO, DDX3X, DCAF13, XPO6, STMN1, GPX4, RSL1D1, PSMC1, GTPBP4, EID1, MT-ATP6, XRCC6, CAMK2D, SAT1, ATP5PD, ACP1, CKB, ZC3H15, DKK3, ANXA2, MAP2K2, AGPAT5, NDUFA12, FARP1, H4C3, CSNK2A1, IMPDH2, LSM4, H3-3A, RAC1, PPP2R5C, PDIA4, COX4I1, PSMB5, CNIH1, NAP1L1, LAPTM4A, NRCAM, PDP1, HNRNPD, NFE2L2, PGRMC1, TTC3, COX6A1, ASPH, UBE2I, GNG12, MAGED1, DYNC1H1, CDC27, TPD52L1, GLUL, COXFA4, CDK2AP1, MT-ND3, PEG10, UCHL1, ERBIN, CALR, CAVIN1, FNDC3B, BLTP2, GNAS, FIP1L1, EIF3G, RPL23A, TMED10, ACTA2, UBE2H, CIRBP, RDH11, RBM34, GOLM2, JAM3, CMPK1, NASP, RPL37, TARS1, GLRX5, REXO2, FBL, HNRNPC, MFF, H2BC11, MGST3, RAB11A, PBRM1, MYO1E, EIF4H, ACTN4, RPL15, DEK, SORBS2, SKP1, ACTB, LGALS3, FADS1, STAMBP, USP22, TCF12, PYGB, U2SURP, G3BP2, PTPRG, CALB1, RNF145, SPRY2, PSIP1, RPS9, LUC7L3, NDUFV2, KDM1A, IQGAP1, WDR12, ERRFI1, ATP5MC1, GART, PSMC3, NAP1L4, MRPL9, PRDX2, PLS3, CCT6A, RHEB, SDHB, WDR83OS, EIF4A2, RPS4X, SRP19, RPS14, TUBA1A, RAB10, TIMP1, PLCD3, SCRN1, RNPS1, NUP93, CS, GLS, DBI, NUCKS1, CDV3, PTGES3, UBA52, PSMD1, COPS2, TCP1, VCAN, COMMD6, RSRC2, EIF4G1, ATP5PF, CNN3, TAGLN2, SF3B6, RPL31, TRIR, PTMS, PSMA6, CNN2, CCT8, EIF3D, TGFBI, KPNA2, PSMC6, EEF1B2, MSI2, PHB2, BTF3, SARNP, ALDOA, LRRC75A, NCKAP1, RPS23, CHCHD2, H2AC17, ODC1, RPS11, ATP1B3, SELENOF, MYL12A, SLC25A6, MT-ND2, RARS1, MRPL3, SEC61G, VDAC2, PCDHGC3, DYNLL1, TUBB3, PFN2, GLG1, DCTN1, SPAG9, RPS27L, GLRX3, XPO1, EIF4E, ARL6IP1, RPL26, CLIC1, SNU13, DNAJC8, EFTUD2, SLC25A5, SNX3, AKR1A1, HNRNPF, POLR2B, CSNK2B, SDC2, YWHAZ, NCOA4, TRAP1, RACK1, CNPY2, DDB1, ATP6V1E1, THBS1, TMPO, ITFG1, EMC4, CAPNS1, SF3A3, ANXA5, STK25, TENM3, MT-CO3, F2RL1, CKS2, ELOC, NIFK, TAF1D, OLA1, PCNP, NDUFA6, CTTN, WDR43, WLS, EIF4B, LAMP2, SERF2, HNRNPK, EIF4A1, RPSA, NRP2, CDH2, RPL7L1, RPS6, KIF5B, THRAP3, KARS1, ETFA, HNRNPAB, ATP2B1, H1-2, IGFBP7, ARHGDIA, H4C5, AK6, SEC31A, ANXA1, RPLP0, H2BC12, HMGB2, PGAM1, ARGLU1, LTAP1, PRELID3B, SNRPG, TNFRSF1A, PLD3, UBE3A, UBC, IL6ST, RPL34, DHX9, DDOST, SRSF11, PRDX3, PMP22, ATP5MG, EIF3E, TMA7, GRIA1, RPS24, SAE1, MAP4K4, CALM2, TPT1, DPYSL3, SNRPE, EIF3B, DAP3, HSP90B1, CCNG1, RTRAF, MRPL51, MCM7, RAB7A, MYL6B, FTH1, H1-3, RPS27A, CD63, SOD2, RBMX, NOP58, BNIP3L, SAP18, AP2M1, UBE2E1, PSAP, CTNNA1, CAND1, TPM4, SCG2, TRIO, RBM3, YME1L1, UBE2D3, SLC16A1, SELENOW, TPM3, WWTR1, ATXN10, SEPTIN9, TRAM1, SND1, HADHA, NUDT21, SELENOT, CCT2, ACADVL, FEZ2, NOP56, HNRNPR, RPS18, XPOT, RPS20, CAPN2, PSMD4, PNRC1, MARCKS, ATP5MC2, RPS25, HDGF, PPT1, RPL39, PCBP2, EIF5A, CAV1, TMSB10, PHLDA1, ACSL3, NDUFB3, PTP4A2, SRI, ST13, GLO1, PSMB7, CHD1, CALD1, RPL36AL, SH3BP4, NDUFS8, PXDN, EIF3H, HSPA4, VDAC1, DCBLD2, HNRNPH1, FUBP1, HACD3, SRP14, COX7A2, ADAM9, NDUFA13, SOD1, ARPP19, ATP6V1G1, C1QBP, PDLIM4, SEC23A, PFDN4, H3-3B, TNFRSF12A, GRSF1, NSA2, SYNCRIP, IGF2BP3, HSPA5, MT-CO1, SRP9, XRCC5, LARS1, TRIM28, COTL1, QKI, UBE2N, APEX1, ACTG1, PSMA5, PABPC4, EIF2S3, MAPKAP1, IK, ZNF664, PFDN5, MANF, GNAI2, GNS, RHOA, CDK4, CHN1, SRSF5, CTSC, HMGCS1, PRMT1, SFPQ, ARPC5, PALLD, ENAH, CLIC4, SLC4A7, COX7B, CANX, DYNLRB1, STARD7, ARHGAP21, KLC1, BUD31, VIM, TPI1, HSBP1, SERPINH1, KPNB1, GAP43, ACIN1, STT3B, NDUFS5, PKM, CKAP2, DNAJA1, EPRS1, RPS15A, A2M, MARCHF7, MXRA7, VCP, MDM2, CCNB1, RPS19, SEL1L3, COX6B1, TPM2, IARS1, TUBB2B, ZBED11, PAFAH1B1, SSR1, HMGCR, LIMA1, PFN1, RPL13, OS9, APRT, GTF3C6, RAD21, NUDT4, RPL22L1, SUB1, CD59, PSMA7, MSMO1, JAG1, RPL14, DNAJC7, CSNK1A1, EIF3A, HNRNPDL, FDFT1, CUTA, SERPINB6, CAST, PRSS23, YWHAQ, HP1BP3, CFL1, ENSA, TAF10, MT-ATP8, RPL5, DST, GGH, TUBB4B, RPL3, SF3B2, H2BC21, KAT7, PRDX6, ARPC2, RPL24, VCL, POLD2, MT-ND4, RPL35, SERBP1, HMGN2, LRPPRC, HSPE1, BAALC, HIGD1A, GTF2I, PTN, ZFR, EIF4E2, FADS2, DDX24, PSMB1, BRD2, PPIB, NDUFA3, PARK7, NDUFC2, H4C4, FLOT1, PPP1R14B, H2BC5, RPL37A, SVIL, PLCG1, MAP1B, ACLY, DCAF8, SLC25A3, MYC, PAIP1, STT3A, PTCD3, SEPTIN7, ST6GALNAC5, LGALS1, COPS3, DLG1, TMSB4X, RAP1B, SCD, S100A6, RAD23B, IPO5, ILF3, COL9A3, RRM1, TRIB2, OCIAD1, OLFML3, BEX3, BZW1, RUVBL1, ACTN1, CLTC, RGS4, MRFAP1, ZNF207, MT-ND4L, PTTG1IP, UQCR10, NDUFB8, MAP4, IGFBP2, TMEM59, CYRIB, TOMM7, TARDBP, FBXL5, PAPOLA, DBN1, MAPK1, PDCD5, UGP2, RPL12, RPL29, PPP2R1A, PABPN1, MCL1, NUTF2, RHOC, RPL17, TMEM123, MT-ND5, RPL10, TCF25, RPL9, TPGS2, ANLN, CLNS1A, MTCH2, H3C2, CA12, MORF4L2, NDUFB10, CCL2, RDX, GDI2, IER3, DNAJB6, VAMP3, CDC37, UQCRC2, AK2, H2AC7, BABAM1, WEE1, PPP1R12A, CD99, CSE1L, LAMB1, SNRPC, BCLAF1, ARL6IP5, RPS10, SLIRP, YWHAB, HTRA1, TWF1, ATP5MC3, ADAM10, FAT1, ATP5ME, NFIB, RAB8A, BEX1, NEDD8, PPP1R2, GPI, VMA21, RPS12, IGF2BP2, FXR1, ADGRA3, CYCS, MT-ND1, TFPI, FABP7, H4C8, RPL6, TUBA1B, ITM2B, CDC123, EIF3F, SRP72, RPL18, RPS7, CIBAR1, RAB34, RFC1, TUFM, FDPS, FYN, MTHFD2, SRSF2, HNRNPA2B1, HNRNPA1, SHISA5, MT-ND6, FAU, RPL4, CCT3, ERGIC2, GNL2, SNRNP70, AHNAK2, RPN1, RANBP1, HSD17B12, RPL7A, YWHAE, TXN, HNRNPM, CCT5, LHFPL6, CDC42, OAT, DHX15, MTDH, ATP5F1C, CYB5B, RPL13A, NEFL, IPO7, H1-5, DRG1, CLPTM1L, PSME1, UQCRC1, FBXO32, HINT1, PABPC1, TLE5, LAMB2, APEH, HSP90AB1, MDH1, NME4, CORO1C, UBAP2L, P4HB, RPL23, IP6K2, AHCY, HYOU1, MACROH2A1, CPD, PEBP1, VDAC3, MTREX, SF3B1, ME2, EEF1G, DECR1, ETF1, SEC11A, TUBA1C, NUP88, ITPRID2, LDHB, CSRP2, DAD1, H3C6, CAPZA1, ITGB1, TBCB, PRNP, CBX3, NDUFB9, DPYSL2, HNRNPL, CERS2, PON2, UBA2, CNOT7, AK3, ANXA6, FOS, SSB, MYL12B, CYFIP1, MDH2, ACAA2, PPP1CB, ADSL, SSR2, ZIC1, TUBB6, PPA1, CALM1, H2BC17, ESD, ATP5F1B, NHP2, NUCLEOLIN, S100A10, USP7, COPZ1, FSCN1, COX8A, PRPF40A, CUL3, PA2G4, ANP32A, SPARC, COPS8, CDCA7L, HSP90AA1, ZNF436, SMARCE1, SMAD2, MYH9, FLII, RPS5, ARPC3, DDX10, SNX5, MRPL42, SUMO1, RNF11, SHC1, PTMA, LIPG, RSL24D1, DDX6, RBBP4, SKA2, ETV5, SSBP1, SEMA3A, VARS1, UBE2D2, OST4, NDUFB1, ENC1, FLNA, STRAP, MGST1, MRPL32, AFF4, RAN, PRELID1, ARCN1, RPLP2, CCN2, H2BC9, DDR1, EEF1D, TRAPPC3, GANAB, STIP1, HSPD1, SF3B3, ARF4, EIF3L, VMP1, COPB2, RPS3A, GABARAP, HIF1A, ELOB, LDHA, PGK1, SLC38A2, PCM1, PSMB4, HSD17B4, CD44, PPM1G, ANK2, SNRPD2, RCN2, RPL10A, GSPT1, CKAP5, ECI2, FTL, TSC22D1, RBBP8, BAG6, PPIA, ATP13A3, RPL22, SAP30BP, G3BP1, SMC4, SRSF1, CNR1, SRSF10, DARS1, NETO2, NME1-NME2, ENO1, ATP5F1A, GPX1, RPL27A, ABCE1, CCT4, FBN2, MRPS27, ARHGAP5, EIF2S1, PAFAH1B2, PDCD6IP, ZFAND5, RPL8, PSMD8, UBA6, BSG, RPL27, PTK2, ADD1, TOMM6, PSMA2, MTA2, TM9SF3, HSPA8, CD151, APLP2, TOP2B, SLC1A3, RPS13, ERH, CYP51A1, RPL18A, NQO1, ATP5MK, H1-4, EIF5, NT5E, MORF4L1, TOP2A, HDDC2, RPL36A, PRKAR1A, DSTN, GSTP1, RCAN1, MCM4, RPS21, HMGN1, MSN, COX7C, TFRC, TMBIM6, PSMA4, TXNRD1, NIPSNAP1, TMED2, JKAMP, ATP5MJ, SMS, RND3, TRIP12, ALDH3A2, SLC38A5, PPP2CB, RPL36, AHNAK, MEST, AP1S2, RPL7, SCP2, AMD1, TBCA, SERINC1, SON, NPTN, LAYN, PTBP1, CAPRIN1, LYPLA1, RPL21, APP, RPL30, EPB41L2, FGFR1, NPM1, HNRNPU
Column: Table4.XLSX-ReNcell_CX-Unnamed_1
Caption: top 5% of genes showing the highest normalized expression values were identified (Supplementary Table **4**)  Click here for additional data file

Genes (1130): PDLIM5, OLFML2B, DAAM1, SEMA4D, STARD4, DOCK4, GLDC, CDCA8, LPAR2, RGMB, SEPTIN3, FAM135A, ANKRD13A, SLIT1, PTGER2, EIF2B3, TACO1, MLPH, FAM241A, PLOD3, TTC4, PAM, CDKN3, MTURN, RGS16, KANK1, MYCN, HBEGF, ZNF697, MYORG, TMEM119, NOL6, ADGRV1, PLCXD3, TWIST1, CEP126, PROX1, TMEM214, EMP3, SERPINB8, TBCEL, LOXL4, ADAMTSL2, TANGO6, VGF, NR1D1, KCNQ2, ELL2, CBLN2, GALM, YPEL2, TRIM47, NRGN, EPAS1, PCBD1, PLD5, JMY, STRIP2, POLE2, RAPGEF4, HAX1, PES1, RASEF, CACNA1C, TUBB4B, PLAUR, GOLGB1, BIRC5, MICB, DUSP14, VSTM4, MAGEA12, MAP2K3, ZNF33A, TACC2, THEMIS2, COL13A1, LRFN2, ANKRD1, FOXN3, STAT5A, WNK4, CBLN4, AUTS2, TUFT1, SPIN3, CD274, PTPRS, GRIA3, TTC9B, GNG12, TNKS2, ONECUT2, MUC1, DUSP4, VARS1, RUNX1T1, CSKMT, TMEM154, NLGN1, DDX10, SLC45A3, PHLDA2, TPM2, HSPA12A, SFT2D2, ABCA8, TNFRSF10A, NIBAN2, PLIN3, PAQR6, MSX2, G6PD, CREB5, PTH2R, TTLL6, XYLT1, PVR, PREB, KIF26B, ZFP14, LDHA, RABEPK, ULK1, SERPINF1, ADARB2, CNTN1, STK10, SPP1, TFRC, CFI, SHMT2, GALNT5, SH2D5, RPS6KA4, MYO16, AK5, NOP2, AATF, NRIP3, EPHA2, CLMP, MEPCE, GLIPR2, PTX3, PTPN22, INSR, GLT8D2, TPM3, INSYN2B, MTCH1, SLC25A36, PRMT5, TPD52, ST3GAL1, SH3BGRL2, APOL2, ASXL3, IGLON5, TSHZ3, UPP1, TMEM100, NIBAN1, IQGAP3, NEDD4L, ASIC1, ABI3, ADGRL1, CAP1, ZFHX3, MAGEA6, PTHLH, ACADSB, SLFN12, GVQW3, FLOT1, DISP3, NHS, ADCY1, MRPL17, CCDC9B, RRP9, RPS21, SLC7A11, SLC35D3, ABL2, GREM2, MOAP1, MAGEA3, CPVL, CHRM3, ZNF536, ING4, PEA15, FAT3, OTOR, TRABD2A, RPL18A, S100A16, MAP6, SYTL3, CSE1L, LAMB3, NEU1, ITPRIP, PCDH7, TIMP3, IL6R, ARL10, XRCC6, NT5C1A, OSR1, SH2B3, DCAF16, KRABD5, ADD3, KALRN, ZFTA, ENPP2, ZBTB34, RPL22L1, KLF15, TUBB2A, AJUBA, SPR, DOCK11, AGBL2, SPRY2, RFWD3, IGFBPL1, FCRLB, VWA5B2, MRPS15, UBXN2B, CNTN4, MICA, TCF19, GPR155, CCDC149, PURG, TNS3, KLF6, TBX3, PALM, CCL2, EMP1, ID1, ARHGEF2, SGIP1, GPATCH4, EVA1C, MEGF9, TMIGD2, SCG5, CNTNAP4, NCS1, ITGA6, ZNF84, GLIS3, LINGO2, TXNIP, SH3RF1, RORA, TRIP10, CDCP1, MYC, CNTNAP5, PSMD3, SCFD2, MTUS1, RPS6KA6, PDGFRA, ZNF423, SCD, E2F7, DHRS2, PLK1, NMNAT2, MLKL, MAB21L3, ZNF608, IL20RA, CELF3, AMOTL2, CNTNAP2, IL27RA, AEN, NFIA, RTN1, NOP14, ACVR2B, SPHK1, CTHRC1, C2orf15, RACGAP1, NKD2, TNFRSF12A, SH3TC1, ADAMTSL1, BAK1, ROBO2, SP100, VEGFD, ADGRE1, CMIP, BRINP2, TTC3, LECT2, SERPINE1, SV2C, DACT1, DPYD, POLDIP2, ITGA5, CNTNAP3, CFB, MB21D2, VOPP1, MAPKAPK3, IGFBP6, GPR176, SNX18, SERPINH1, MAP3K7CL, DNAH9, RCOR2, MXD1, FLNB, PCDH9, WNK2, MYOF, ABCG1, SESN3, ANXA2, NCEH1, NFKB2, ZC3HC1, BMAL2, FHL2, GRK4, RORB, FRAT1, SOX11, FAM163B, DCBLD2, RPH3A, LRP1, GATAD2B, GCH1, ADAMTS10, DKK1, PAIP2B, HECW2, DHX40, PPIF, DNMBP, KIFC3, PIEZO1, SRCIN1, MMP3, TSHZ2, FAM9C, LRGUK, NPY, FST, CADM1, ZNF91, CRISPLD2, ADGRG1, IQCN, ENG, INHBA, P4HA3, COL23A1, GSR, MID1, RGS3, ADTRP, ATRNL1, RALGPS1, SMS, KBTBD11, COTL1, COL19A1, ABHD11, CXXC4, PLXDC2, COPS7A, FRAS1, PDP1, FLNC, SOCS3, IRAK2, SRC, RIMBP2, CSAG3, AGTRAP, DIAPH3, WNT5A, MICAL2, JUND, ICA1, MET, SHCBP1, ZMAT3, GALE, TOX, FOSL1, SLC44A5, HSPB3, CAMK2A, DUSP6, NUDT4, CTSC, GRID1, HAND1, NR4A3, DHX37, TNFRSF9, TEAD2, ZNF521, CAVIN3, GREM1, SH3TC2, RAB40B, CCNA2, ACOX2, H3-3A, NFKB1, IRS2, ABCA12, TFPI2, COL6A3, IL1RAPL1, ACO1, RUNDC3A, SPATA2, RPL26L1, CCDC71L, SOSTDC1, ARSJ, BACH2, ZNF892, NABP1, LRP4, CD82, TNR, OSGIN1, C3orf52, FIG4, VIP, PRADC1, COL5A1, MSN, ANKRD30BL, ELOVL1, GCLM, ANLN, TNFSF18, ANXA1, SYT5, EFL1, FRRS1L, MATN3, PGM2, ATF3, NRXN2, WWC1, CCND3, EMCN, TCF4, MYO10, ARFGAP2, CTSO, DOCK5, TNNT2, MARS1, NUP93, ABCB4, SAMTOR, ZBED3, LGALS1, GLRX2, LEF1, MEGF6, NTM, CYBRD1, AXL, FLRT3, CIART, PDCD1LG2, COL15A1, SERPINB7, PNCK, MYEOV, XPO1, SERTAD4, LUM, LENG8, KCNQ5, DRAP1, FGD4, FBLN5, UBE2C, S100A2, MAN1A1, SP140L, CEP55, BTG1, TYRO3, ADORA2B, TRPV2, PTPRN2, ARHGAP36, FZD7, MAFF, USP5, LIF, FSTL3, GALNT15, GADD45B, CSRP1, CBFA2T2, NQO1, KPNA2, MSC, MOXD1, NOL4L, TUBB6, FHIT, SEMA5A, TET1, MMP15, FXYD5, LYRM9, ABLIM3, KRT15, MRPL58, TEAD4, DLK1, NAV2, RAG2, BPTF, MARCHF4, THSD7A, PNRC1, GNG7, TCF7L2, SMAGP, BMPER, ZDBF2, NAIP, ASIC4, SPOCK1, CHST3, ENTPD3, CELF2, LMAN2L, PI15, DBH, MX1, VPS25, SOBP, ANGPTL4, TPM1, HMMR, CCNB1, RNF144B, PRSS12, GAP43, HMCN1, SFXN4, IKBKE, SLC7A2, EZR, PFKP, ASPN, ETS2, ARF6, JUN, ADGRE5, KLHL24, SPOCD1, CLIP3, MIMS2, PTPRE, ESYT1, LPAR3, ADAMTS14, SEC14L2, TRAF1, INSM2, SIGMAR1, ACSL4, CDKN1A, HOOK1, LMNA, MBTD1, BMPR1B, PLSCR1, PSMD8, RAB32, SH3BGRL3, FZD8, ODC1, RFX2, ATP8A1, TP53INP1, PLIN2, AHDC1, SGK1, LPXN, CATSPER1, RIPK2, RASL11B, PAPSS2, CACNA2D1, CTNNAL1, PRELID1, S1PR1, LDLRAD4, ADGRG2, ISL1, PRIM2, LPCAT2, GNG8, PTN, FAM228B, ALK, CACNA2D2, IL4R, ADAP1, CACNG4, UAP1, SWT1, ZNF677, LRRC59, ZDHHC21, MGLL, RPLP1, HHEX, TPP1, LYAR, MAGI1, TSPAN18, DRC3, SMAD6, ATP1A3, CD59, FAM117B, BRD3, PXN, DDX56, TAGLN2, TRIL, MYDGF, GRIK4, APLNR, F2RL1, TUBA1B, CHRNA7, MEX3B, ENO1, NUAK2, COL8A2, NTNG2, ST3GAL5, FAM89A, DIRAS3, PTPRO, GLRX3, HS6ST1, ETS1, TMEM170B, ESM1, ABCF2, SMTN, SORCS1, IRF1, UTP14A, RAP2B, SRRM4, DUSP5, NRTN, KCNC1, BDKRB1, MAP3K6, CCND1, PLPP3, PPM1G, SNAI2, PFN1, SLC35E2B, QPRT, CLDN4, MYT1, IFITM3, SHISA9, NANOS1, CREM, GDNF, KITLG, STXBP1, MYO5B, GFRA3, TMSB10, MFAP4, NOTCH2, WSCD2, SLC47A1, DUSP1, AGAP1, RHOC, PDE4DIP, CCDC92B, AURKB, CLIC1, THSD4, FOSL2, CHCHD3, NR2F1, TBX1, VASP, PLA2G4C, PPARA, PPP1R15A, ITGA3, MRPL27, PCDH18, MAPK15, MBNL1, CAD, IL11, IGF2, TNFRSF25, CTPS1, TTC27, PNMA8C, TET3, CCT4, CSRNP1, BIRC3, AOX1, PIK3R2, KIAA0513, ATOSA, RMDN2, UBASH3B, FOXI3, INSIG2, PRDX1, IFITM10, CFH, UNC80, AFF3, NATD1, FGF7, PCMTD1, NOVA1, THUMPD2, SYT16, CHGA, HMOX1, EYA1, NEBL, SERTAD1, DPYSL5, PDGFA, CKMT2, MYCL, LAMA4, ARC, CPE, NRP2, STON1, ZNF493, PHACTR1, EDIL3, ANKRD6, MCF2L, INPP4B, MMP12, INPP5B, DUOX1, PDGFD, ATP1B1, ZNF471, ZFP36L2, ASTN1, N4BP2, AGTR1, MYT1L, PLPPR5, GYG1, TNFAIP3, KCNH1, MRM1, BMP7, GAS1, DCN, SMIM43, RAMP1, BMPR2, RNF150, TMEM178B, SNAP25, RPS6KA2, EGR1, FAM229A, GLCCI1, PALM3, PRKN, VXN, PA2G4, GPR68, TAP2, BAMBI, PTPRR, PLP2, PSMD2, MT1E, TUB, SH3KBP1, GNB1, NFKBIA, FOXO1, TOB1, GRP, ALPK2, SERPINI1, C1QL4, SCARA3, NLRC5, PLXNA2, GRB14, DNAJB4, FRZB, XPR1, RIPOR3, SELENOW, BHLHE41, KCNN4, HSPB1, KDM5B, ERRFI1, FAT4, ZNF704, TBL2, EBNA1BP2, OBSCN, CD38, CDH20, ZMIZ1, PHACTR3, CASP7, RET, ZNF449, DRGX, FMO5, RNF181, DNAJC28, NES, TTYH3, STEAP1B, GABRB3, FBLL1, GSE1, BUD23, DPT, LOX, UTP20, MGAT4A, SLC29A4, KCNJ2, RAB3B, BTG2, MAGEA2B, ADAMTS6, SEMA3D, NAV3, DAW1, EPS8, PTPN14, SACK1G, SARS1, SS18L1, SNCAIP, PPFIA2, CDCA5, CDK1, UNC5A, DACH1, PARP12, NNMT, IGSF10, MMP11, KCNA3, SRXN1, MRPL18, CD24, PARD3B, KLF9, COL7A1, FTSJ3, HJURP, MT2A, POP7, NGF, S100A11, GNG11, EIF5, CXADR, SLC12A8, COL10A1, TLCD2, MXRA8, PRIMA1, PANK3, SULF2, DUSP7, LDB2, SBK1, ZNF566, TFAP2B, CDCA3, GPNMB, GAREM2, CXCL8, SPATS2L, BCAS4, GAB2, IGFBP5, FBN2, FLRT1, SACK1D, KRT18, RELB, TUBA1A, SORBS2, H1-3, AOPEP, DDX23, CDC42EP1, SLITRK6, CFAP251, MME, TJP2, ATG14, IL32, TRIM55, RPS6KA1, SLC27A2, ITGB3, RIMS3, LMO1, FN1, CDK17, BSN, CELF5, ASCL1, GRAMD1B, SYTL2, PLEK2, CCNG2, HS6ST2, POLD2, ZNF836, CYP3A5, BCAR3, PODXL, ZFP36L1, PTTG1, BUB1, MRPL24, UNC5D, CD44, NUP210, FAIM2, ARHGAP20, NRSN1, GPR173, VEGFC, PTPRU, BMF, DAND5, DCX, PLPPR3, RTL1, SCG3, MAGEA10, TRIB2, TSPAN11, BEGAIN, PBXIP1, CALCOCO1, CAVIN1, ZCCHC14, PPARGC1A, RNF44, KCNQ3, SLC7A5, ZYX, SUCNR1, CAPN2, IL7R, DOC2B, LAMA3, CSPG5, GEM, PAK3, TRNP1, ZCCHC12, ISOC1, PKM, HID1, TPX2, SYNJ2, BNIP1, PLPP4, KCNB1, PDZD2, BOLA3, CAPS, IREB2, IGIP, ZNF33B, TRIM21, MSI2, PLEKHF2, PRTG, BCL2L11, DOCK2, FGFRL1, HPCAL4, B4GALNT4, ORC1, CORO1C, ZNF652, YPEL3, PDCD4, SEMA4F, TMEM158, AURKA, WDR1, PRKAA2, COL27A1, NIPA1, HTR1E, MMP14, QSOX1, PAPPA, CHGB, TIMP1, DIO2, LSM2, ITPR1, RPN1, GFRA1, FILIP1L, MBP, FOXO3, MFSD6, COL3A1, MFAP5, IL17RD, PLEKHA2, CDK2, ALAS1, RIC3, GADD45A, FAM81A, BAG3, GASK1B, CLSTN2, TUBA4A, RTCB, FOXC1, HSPA8, ABCA1, GPC2, GSDMB, CAMSAP3, NOC2L, KCTD11, MPP4, PSMD14, JAG1, LYPD1, EFHD2, FSIP2, OLFML2A, RERE, GDF15, COLEC12, GRB10, PHOX2B, PLEKHA6, POLA2, DNAJC1, N4BP2L1, RRAD, PGAP1, PGAM1, HECTD4, CHRDL1, ATP9A, KCNG3, DAZAP1, DPP6, VEPH1, IGFBP4, S100A6, RRM2, FAT1, RCAN1, FOS, C9orf40, FOSB, UBTD2, LASP1, SLC3A2, HYCC1, GPR153, CDC20, KLF10, ADAMTS5, UBE2M, FRMD3, MYO15B, CELSR2
Column: Table6.XLSX-SK-N-SH-Supplementary_Table_6_List_of_differentially_expressed_genes
Caption: expressed genes in both SK-N-SH and ReNcell CX cells are listed in Supplementary Table **6**  Click here for additional data file

Genes (1128): GLT8D2, GRB14, RORA, ZMAT3, TNFSF18, BMPR2, MFSD6, RIPK2, FAM135A, DAW1, PLOD3, NEBL, LMAN2L, VGF, DOCK11, MAFF, SULF2, AOPEP, ZNF91, NMNAT2, MLKL, BAMBI, TJP2, GPATCH4, ANKRD13A, BOLA3, LRP1, TUBA1B, CCND1, HAND1, ANKRD1, FRZB, ATRNL1, MRPL24, FAM81A, SLC3A2, S100A16, TMEM178B, PTPRO, CTSO, PLP2, TSPAN18, TBCEL, HS6ST1, RPL26L1, MFAP4, MSN, VEPH1, GAREM2, BMP7, RMDN2, PALM3, ETS2, PLIN2, CEP126, PRELID1, RABEPK, NRIP3, MT2A, CADM1, FOSB, ZNF521, MAGI1, SORBS2, ODC1, CTPS1, SERTAD4, RRAD, CDCP1, PLXNA2, COL23A1, XRCC6, PHACTR1, DOC2B, S100A11, FBLL1, MRM1, PBXIP1, FBLN5, DHX40, DCBLD2, PLAUR, PLIN3, RRM2, CNTN4, FOSL1, EGR1, ONECUT2, ZMIZ1, DACH1, NAIP, FZD8, GDF15, CFAP251, PA2G4, ABHD11, BIRC3, AUTS2, DUSP1, FLOT1, TP53INP1, SH2B3, DLK1, TTC3, CORO1C, GSR, NLGN1, RUNDC3A, ITPR1, ATOSA, ZNF84, NATD1, MPP4, GRB10, TTC27, BEGAIN, EDIL3, PRKAA2, ATP1A3, GRK4, MYEOV, IGFBPL1, AJUBA, DHX37, IGFBP5, NFKB1, NEDD4L, CXXC4, NEU1, LRRC59, PTGER2, MGLL, AURKA, INSR, KRT15, TUBB4B, SLC35D3, IL11, SCG3, COL7A1, ADGRG1, PDGFA, TRIP10, AFF3, WWC1, GNB1, TNS3, GPR155, ZNF546, RET, VSTM4, SERPINH1, RACGAP1, ELOVL1, DNAJC1, SH3TC2, SCG5, PKM, EPHA2, ASTN1, SHMT2, FHL2, MAPK15, LECT2, NGF, PEA15, STXBP1, MAGEA12, PNCK, DBH, DUSP14, NLRC5, BCAR3, MMP14, MYCL, MLPH, TOX, PLEKHA6, SYT5, OSGIN1, FLRT1, ITGA6, CFI, TPP1, IRS2, INSM2, CBFA2T2, BTG1, PRDX1, LIF, ABCB4, THSD4, STK10, NKD2, COL6A3, TSHZ3, MAP6, TFAP2B, ERRFI1, DRC3, ABI3, EIF5, CAP1, HMCN1, TAP2, RELB, SMTN, CTNNAL1, TNFRSF12A, TUFT1, LPXN, ISOC1, TMEM119, RORB, CNTNAP3, DACT1, TIMP3, MMP15, ESYT1, NIPA1, UBE2M, TRIB2, NT5C1A, MBNL1, ZFTA, RAPGEF4, DAAM1, HPCAL4, RPL18A, CHGB, TBL2, PLPP4, CRISPLD2, ACSL4, ARHGAP36, TMEM154, SMAGP, POLE2, PRSS12, CD274, GSE1, EFHD2, ZNF493, IGSF9B, PROX1, MRPS15, SMAD6, ATP9A, PTPN22, C9orf40, ST3GAL1, DUSP6, SEMA4F, TCF4, NPY, FTSJ3, GADD45B, TMEM100, RTL1, CHRDL1, CAMSAP3, NRSN1, NUP93, MET, EPS8, LASP1, ABCA12, PARD3B, AGAP1, RCOR2, COL5A1, ZNF697, RUNX1T1, TBX1, SLFN12, CKMT2, SNAI2, CXCL8, CLIP3, KCNN4, PCDH18, NR2F1, COL19A1, OTOR, PTN, ANKRD6, GLIPR2, SRXN1, ANLN, CAD, ALAS1, TFRC, MMP12, KCNC1, AXL, NUDT4, TRPV2, UBXN2B, RIC3, TYRO3, MYO15B, SUCNR1, TTC4, TTC9B, ZNF704, COPS7A, SOX11, SACK1G, PNRC1, ADGRL1, CD38, BAG3, TUBB2A, FMO5, CSPG5, PSMD2, DKK1, TBX3, CNTNAP5, NUP210, ALK, JAG1, POLDIP2, MAP2K3, TTLL6, ZNF449, GNG11, CYP3A5, S100A2, TLCD2, FAT3, IKBKE, MRPL27, C2orf15, AURKB, UNC5D, ZCCHC12, CDCA5, MEGF6, SRC, NABP1, MARCHF4, SPRY2, EVA1C, DRAP1, SPR, BIRC5, PTPRS, RFX2, SGIP1, NR1D1, CACNG4, GAB2, ADARB2, RGS3, FHIT, TRIM47, ANXA1, PLSCR1, BPTF, PHOX2B, TFPI2, SERTAD1, ADCY1, FOS, RPS21, STON1, SLC29A4, ZFP14, MYDGF, PDLIM5, JUND, NIBAN1, ACOX2, DCN, BTG2, THUMPD2, IRAK2, NHS, SLC35E2B, DPYD, EMP3, PRIMA1, FBN2, LDHA, DRGX, ADAMTSL2, SCD, SRRM4, UNC5A, ZNF677, FGD4, ZNF117, ENTPD3, KCNH1, MAGEA10, SLC47A1, CCNB1, ABL2, MRPL18, MCF2L, KCNG3, SEC14L2, PHACTR3, ARHGEF2, KPNA2, CIART, CDKN1A, UPP1, FRAS1, ABCG1, FOSL2, FIG4, RNF144B, IQGAP3, ADORA2B, ZDHHC21, SBK1, ADGRE1, GPNMB, SV2C, PRKN, TMIGD2, MYT1, SHCBP1, RNF181, KBTBD11, GDNF, ADAP1, KIFC3, ZNF33B, AK5, TCF19, RFWD3, KRABD5, GALNT5, KDM5B, UBTD2, PHLDA2, SLC12A8, ENG, SERPINB7, RAMP1, ARF6, IL27RA, TNFRSF25, TXNIP, ZFP36L1, GSDMB, FAM228B, TNKS2, NQO1, INSIG2, GLRX2, FAT1, HECW2, NRTN, CATSPER1, CDK1, GCLM, ADAMTS14, RHOC, PCMTD1, DIAPH3, AGTR1, PSMD14, INPP4B, DCAF16, DCX, SNAP25, ADGRV1, SH3TC1, AGTRAP, RASL11B, CELF3, NANOS1, FZD7, LYPD1, SOSTDC1, TUBA4A, GRAMD1B, PRTG, RRP9, JMY, LEF1, COLEC12, CPVL, COTL1, CMIP, POLD2, ENPP2, PALM2AKAP2, IRF1, ABCA1, CCT4, ZNF836, BUD23, ANGPTL4, MFAP5, FILIP1L, NOL4L, SPATA2, PDZD2, ZFHX3, LPAR3, KCNJ2, KANK1, CHRNA7, KLF6, WNK2, PIK3R2, CCDC9B, NRP2, PLPPR5, H1-3, SLC25A36, SPOCD1, TPM2, HECTD4, LPCAT2, KRT18, APLNR, DNAJC28, OBSCN, SH3BGRL3, TRIM55, LMNA, DPYSL5, CCNG2, MEPCE, VEGFD, CAPN2, MEX3B, CD82, KCNQ3, VPS25, DIO2, MAGEA3, MSI2, INSYN2B, UTP20, PLPPR3, GPR68, PTH2R, IGSF10, GFRA1, MYCN, PTPN14, DUSP7, AATF, AGBL2, ACADSB, BCL2L11, FSIP2, ABLIM3, TMSB10, GLRX3, MX1, PES1, CD44, MYO5B, ITGA5, NFIA, CD59, IFITM3, LOXL4, FCRLB, TIMP1, PCDH9, JUN, GRP, AEN, DNAH9, ALPK2, E2F7, YPEL3, HMMR, ARHGAP20, SYTL3, PPARGC1A, BNIP1, DPP6, FAIM2, ULK1, GATAD2B, G6PD, SESN3, FAM241A, LUM, TPM1, ADAMTS5, CSKMT, MEGF9, RAB40B, SHISA9, ARSJ, IQCN, DOCK2, GLDC, LYRM9, IL6R, LYAR, PAM, OLFML2B, CBLN4, B4GALNT4, GPR176, NES, ELL2, MYO10, LRP4, GALM, BRINP2, ADGRG2, CNTN1, LDB2, COL27A1, LAMB3, HTR1E, PRMT5, CFH, KLHL23, BAK1, SP100, CSRP1, ANXA2, BMPER, CFB, CLMP, QSOX1, ZDBF2, TACO1, AMOTL2, ST3GAL5, TSHZ2, TPX2, CD24, THSD7A, FGF7, TUB, SEMA4D, NNMT, KLF10, RPS6KA1, ABCF2, LMO1, EYA1, PTPRR, VARS1, TMEM214, GALE, TCF7L2, GPR173, PODXL, PTPRU, MYORG, HJURP, ACVR2B, FLNC, LRGUK, THEMIS2, GREM2, MXD1, SOCS3, DUSP4, APOL2, ASXL3, SERPINB8, ZNF608, GFRA3, FAT4, PGAM1, XYLT1, TFDP2, TNFRSF10A, SFXN4, FAM117B, GASK1B, PPARA, PAK3, MOXD1, NTM, PCBD1, ESM1, FOXI3, PLXDC2, ROBO2, AHDC1, KALRN, FLRT3, FRMD3, MAGEA6, GREM1, UNC80, CDCA8, LOX, TWIST1, DOCK4, PTX3, FOXC1, SGK1, SLC45A3, CALCOCO1, EBNA1BP2, CDC20, SYT16, HSPA8, SPP1, RPL22L1, SFT2D2, TEAD2, CTHRC1, SH3BGRL2, CLSTN2, MIMS2, CACNA2D2, TPM3, SPOCK1, NIBAN2, XPO1, CCDC149, PSMD8, HSPB3, OSR1, SLITRK6, TNFRSF9, HS6ST2, SNX18, EMCN, ZCCHC14, SORCS1, HBEGF, ZC3HC1, PFN1, FST, NOL6, MME, CREM, ZNF471, BCAS4, KCNQ5, EIF2B3, IGF2, PCDH7, MYOF, ITPRIP, HHEX, INHBA, MMP3, GABRB3, SAMTOR, PANK3, CLIC1, GEM, CACNA2D1, COL8A2, TRIM21, RPH3A, BDKRB1, CTSC, PVR, COL15A1, PRADC1, FOXN3, DOCK5, RAB32, MUC1, PGM2, DNAJB4, PLCXD3, ZNF33A, MMP11, PTPRN2, ETS1, ZNF536, CELF2, ADAMTS6, VOPP1, MRPL17, NOC2L, IGIP, H3-3A, SERPINE1, NFKB2, CAVIN1, SH3RF1, ICA1, INPP5B, GCH1, GALNT15, TAGLN2, RAB3B, ING4, WDR1, ITGA3, GRIK4, BMPR1B, IL7R, F2RL1, AOX1, CPE, NTNG2, PSMD3, DAND5, PFKP, CDC42EP1, MRPL58, CNTNAP2, PPFIA2, BHLHE41, MAPKAPK3, RALGPS1, RERE, SPIN3, KLF15, IFITM10, WSCD2, TANGO6, PARP12, CHRM3, DUOX1, FLNB, PPIF, SPATS2L, RPLP1, CDKN3, SMIM43, SERPINF1, MTUS1, PAIP2B, P4HA3, RTCB, SH2D5, PPM1G, BRD3, ASIC4, UAP1, KCNA3, VIP, TET3, SCARA3, XPR1, CSRNP1, STAT5A, UBASH3B, PLEK2, CCL2, GRIA3, RNF150, TNFAIP3, TEAD4, CYBRD1, OLFML2A, FSTL3, UBE2C, SRCIN1, GNG8, COL13A1, ZBED3, C3orf52, GADD45A, MBP, NR4A3, IL4R, PDP1, NRGN, SLC27A2, NOP2, BMAL2, FOXO3, EZR, SMS, MBTD1, PAPSS2, ADAMTS10, RAP2B, WNT5A, ATF3, CEP55, CBLN2, MICB, FRAT1, SCFD2, CCDC71L, ISL1, N4BP2, WNK4, NCEH1, MYT1L, LDLRAD4, CELSR2, KITLG, DISP3, ARL10, CREB5, KLHL24, CDCA3, DUSP5, IL20RA, GYG1, HMOX1, RPN1, PTHLH, DPT, IL32, SELENOW, DAZAP1, TNNT2, HSPB1, LINGO2, SLC7A2, DIRAS3, POP7, ARFGAP2, IGFBP6, TUBB6, ARC, SH3KBP1, PREB, COL3A1, SP140L, N4BP2L1, TMEM170B, KIAA0513, SLC7A11, NFKBIA, NOP14, NAV2, RGMB, TRABD2A, TRIL, SEMA3D, IL17RD, ZNF566, GNG12, PAQR6, YPEL2, ASIC1, ORC1, DDX56, MATN3, MYO16, CAVIN3, RTN1, PLEKHA2, AGO2, BSN, PLEKHF2, TNR, ADAMTSL1, ZFP36L2, PRIM2, RPS6KA4, TTYH3, CNTNAP4, PPP1R15A, S100A6, MGAT4A, LSM2, ASCL1, VASP, MTURN, TSPAN11, HID1, PLK1, KIF26B, ZYX, ATG14, NAV3, GPR153, FAM229A, CHST3, SLC7A5, STARD4, NOTCH2, IL1RAPL1, POLA2, PLPP3, RAG2, SEMA5A, TUBA1A, MICAL2, KCTD11, TET1, CDK2, DHRS2, MTCH1, SPHK1, MB21D2, BACH2, MSC, KLF9, SNCAIP, PDCD1LG2, CDK17, VXN, CXADR, EPAS1, SLC44A5, MAN1A1, TRAF1, FN1, KCNB1, PTPRE, ID1, SWT1, TMEM158, CHCHD3, NCS1, CHGA, TOB1, VEGFC, CAPS, C1QL4, GLCCI1, LENG8, GNG7, BUB1, STEAP1B, LAMA4, FGFRL1, FAM9C, SEPTIN3, RIPOR3, SYNJ2, ATP8A1, CDH20, SLIT1, NOVA1, RPS6KA6, QPRT, PAPPA, CCND3, PDCD4, LPAR2, PDGFD, CCNA2, PI15, GOLGB1, MID1, HYCC1, PDE4DIP, SS18L1, CAMK2A, FAM163B, NRXN2, RNF44, PURG, SYTL2, SACK1D, COL10A1, ATP1B1, IGFBP4, RIMBP2, GPC2, MAB21L3, PTTG1, GLIS3, EMP1, TACC2, CLDN4, BMF, MAP3K6, PLA2G4C, CSE1L, RGS16, UTP14A, ENO1, HOOK1, PGAP1, PLD5, NUAK2, GRID1, RPS6KA2, PDGFRA, MOAP1, ACO1, RIMS3, MICA, CELF5, ADTRP, KCNQ2, S1PR1, LAMA3, ZNF423, DDX23, USP5, VWA5B2, GAP43, MAGEA2B, IGLON5, CACNA1C, RASEF, CASP7, ZNF652, RCAN1, DDX10, GAS1, MAP3K7CL, FOXO1, ABCA8, MXRA8, DNMBP, HAX1, FAM89A, HSPA12A, PIEZO1, MYC, FRRS1L, ASPN, TPD52, ITGB3, ZBTB34, MT1E, STRIP2, MSX2, SOBP, PALM, PXN, FXYD5, IREB2, TRNP1, SIGMAR1, ANKRD30BL, LGALS1, LRFN2, ADD3, SERPINI1
Column: Table6.XLSX-SK-N-SH-Unnamed_1
Caption: expressed genes in both SK-N-SH and ReNcell CX cells are listed in Supplementary Table **6**  Click here for additional data file

Paper: PMC4615820 (part 2 of 3)
